Source: Rummagene, which extracts columns of genes from supplementary tables. Genes are given as human symbols even where the study used another organism, and not in the table's order.

Genes (11): HSD3B1, HSD17B7, CYP11A1, ESR1, CYP17A1, GAPDH, CYP19A1, HSD17B4, STAR, ESR2, CYP1A1
Column: animals-14-03514.nxml-Table_1-Gene

Paper: PMC11640192
